Paper: PMC9481549 (part 6 of 8)
Source: Rummagene, which extracts columns of genes from supplementary tables. Genes are given as human symbols even where the study used another organism, and not in the table's order.

Column: 41598_2022_19958_MOESM3_ESM.xlsx-1_All_proteins_non_imputed-Unnamed_40
Caption: in uEVs. After filtering, 960 unique proteins were used for statistical analysis (Supplementary data **S3**)  Supplementary Information 3
Genes (2187): A1BG, A2M, A2ML1, A4GALT, AAMDC, ABCA5, ABCE1, ABCG1, ABCG2, ABHD14A, ABHD14B, ABHD17C, ABI1, ABO, ABR, ABRACL, ACAT2, ACE, ACLY, ACO1, ACP1, ACP3, ACP5, ACSL4, ACTB, ACTBL2, ACTC1, ACTG1, ACTN1, ACTN4, ACTR10, ACTR1A, ACTR1B, ACTR2, ACTR3, ACY1, ADA, ADAM10, ADAM15, ADAM8, ADAM9, ADAMTS1, ADAP1, ADCY7, ADGRF1, ADGRG2, ADIRF, ADK, ADRA2A, ADSL, ADSS2, AEBP1, AFDN, AGA, AGL, AGO1, AGO2, AGR2, AGRN, AHCY, AHCYL1, AHNAK, AHSA1, AHSG, AIDA, AIMP1, AIMP2, AK1, AK7, AKAP12, AKAP7, AKR1A1, AKR1B1, AKR1C3, AKR7A2, ALAD, ALB, ALCAM, ALDH16A1, ALDH1A1, ALDH1L1, ALDH3A2, ALDH3B1, ALDH7A1, ALDH9A1, ALDOA, ALDOC, ALPL, ALYREF, ANGPTL2, ANGPTL4, ANKFY1, ANKRD13A, ANKS6, ANO6, ANPEP, ANXA1, ANXA11, ANXA13, ANXA2, ANXA3, ANXA4, ANXA5, ANXA6, ANXA7, AP1B1, AP1G1, AP2A1, AP2A2, AP2B1, AP2M1, AP2S1, AP3B1, APEX1, APMAP, APOA1, APOA2, APOA4, APOC2, APOC3, APOD, APOE, APOH, APPL1, APPL2, APRT, AQP1, ARCN1, ARF1, ARF3, ARF4, ARF5, ARF6, ARFGEF1, ARG1, ARHGAP12, ARHGAP18, ARHGAP27, ARHGAP39, ARHGDIA, ARHGDIB, ARHGEF15, ARHGEF18, ARHGEF5, ARL1, ARL13B, ARL15, ARL3, ARL4C, ARL6, ARL6IP1, ARL8B, ARPC1A, ARPC1B, ARPC2, ARPC3, ARPC5, ARPC5L, ARRB1, ARRDC1, ARSK, ASL, ASPH, ATIC, ATL3, ATOX1, ATP13A3, ATP13A4, ATP13A5, ATP1A1, ATP1A2, ATP1B1, ATP2A2, ATP2B2, ATP2B4, ATP5F1A, ATP6AP1, ATP6AP2, ATP6V0A1, ATP6V0A4, ATP6V0C, ATP6V0D1, ATP6V1A, ATP6V1B2, ATP6V1C1, ATP6V1C2, ATP6V1D, ATP6V1E1, ATP6V1E2, ATP6V1F, ATP6V1G1, ATP6V1H, ATP8A1, ATP8B1, ATP9A, ATRN, ATXN10, AZU1, B2M, B3GALNT1, B3GALT4, B3GAT3, B3GNT2, B3GNT6, B3GNT7, B3GNT8, B4GALNT2, B4GALT1, B4GALT2, B4GALT3, B4GALT4, B4GALT5, B4GAT1, B9D1, B9D2, BAG5, BAIAP2, BAIAP2L1, BANF1, BASP1, BAX, BBS1, BBS2, BBS4, BBS5, BBS7, BBS9, BCAM, BCAP31, BCAS1, BCR, BIN1, BIN2, BLMH, BLVRA, BLVRB, BMP1, BPI, BPNT1, BPNT2, BRK1, BROX, BSG, BSPRY, BST1, BST2, BTD, C1GALT1C1, C1QA, C1QC, C1QTNF12, C1R, C1RL, C1S, C4BPA, C5AR1, C6, CA11, CA2, CAB39, CAB39L, CACYBP, CADM1, CALM1, CALR, CALU, CAND1, CANT1, CANX, CAP1, CAPG, CAPN1, CAPN2, CAPN5, CAPN7, CAPNS1, CAPS, CAPZA1, CAPZA2, CAPZB, CARMIL1, CASP3, CASP6, CASP7, CAST, CAT, CC2D1A, CC2D1B, CCDC6, CCDC80, CCL28, CCM2, CCN2, CCNY, CCNYL1, CCT2, CCT3, CCT4, CCT5, CCT6A, CCT7, CCT8, CD109, CD151, CD200, CD2AP, CD320, CD44, CD47, CD48, CD53, CD55, CD58, CD5L, CD63, CD74, CD81, CD82, CD9, CDA, CDC37, CDC42, CDC50A, CDC50B, CDH1, CDHR3, CDK16, CDKL3, CDKN1C, CELSR1, CERKL, CETN2, CFAP20, CFAP298, CFAP300, CFAP45, CFAP52, CFAP53, CFB, CFI, CFL1, CFP, CFTR, CGN, CGREF1, CHGA, CHID1, CHIT1, CHMP1A, CHMP1B, CHMP2A, CHMP2B, CHMP3, CHMP4A, CHMP4B, CHMP4C, CHMP5, CHMP6, CHRDL1, CHST10, CHST14, CHST3, CHST6, CIB1, CIBAR2, CIMAP1B, CKB, CLCA1, CLDN10, CLDN23, CLDN3, CLDN4, CLDN7, CLDN8, CLIC1, CLIC4, CLIC5, CLIC6, CLIP1, CLTA, CLTB, CLTC, CLTRN, CLU, CMPK1, CMTM7, CNDP2, CNKSR1, CNN2, CNN3, CNOT12, CNP, CNTFR, CNTN1, COBL, COBLL1, COL12A1, COL17A1, COL4A2, COL4A5, COPA, COPB1, COPB2, COPE, COPG1, COPS2, COPS3, COPS8, COPZ1, CORO1A, CORO1B, CORO1C, COTL1, CP, CPD, CPM, CPN1, CPNE1, CPNE2, CPNE3, CPQ, CPTP, CRABP2, CRACD, CRACDL, CRB2, CRB3, CRIP1, CRIP2, CRK, CRKL, CROCC, CROCC2, CRTAC1, CRYAB, CRYM, CRYZ, CSAD, CSE1L, CSGALNACT1, CSK, CSNK1A1, CSNK1G1, CSNK1G3, CSNK2A1, CSNK2A2, CSNK2B, CSPG4, CSRP1, CSRP2, CST3, CST6, CSTA, CTDSP1, CTH, CTNNA1, CTNNA2, CTNNB1, CTNND1, CTNS, CTPS2, CTSA, CTSB, CTSC, CTSF, CTSS, CTSZ, CTTN, CUL3, CUTA, CXADR, CXCR2, CYB561, CYB5A, CYB5R3, CYBA, CYBB, CYBRD1, CYCS, CYFIP1, CYFIP2, CYP26A1, CYRIB, CYSRT1, CYTH2, CZIB, DAAM1, DAB1, DAB2, DAG1, DARS1, DBI, DBN1, DBNL, DCDC2, DCDC2B, DCHS1, DCN, DCTN1, DCTN2, DCXR, DDAH2, DDT, DDX1, DDX10, DDX17, DDX39B, DDX3X, DEFB1, DENR, DERA, DGKA, DGKZ, DHX15, DIAPH1, DIAPH2, DIP2B, DIP2C, DIPK2A, DNAAF5, DNAH10, DNAH11, DNAH12, DNAH5, DNAH9, DNAI1, DNAI2, DNAJA1, DNAJA2, DNAJA4, DNAJB1, DNAJB13, DNAJB6, DNAJC3, DNAJC5, DNAL1, DNALI1, DNASE1L1, DNM2, DOCK1, DOCK11, DOCK9, DOP1A, DOP1B, DPCD, DPP3, DPP4, DPY30, DPYSL2, DPYSL3, DPYSL5, DRC11, DSC2, DSG2, DSG4, DSP, DST, DSTN, DUOX1, DUOXA1, DUSP14, DYNC1H1, DYNC1I2, DYNC1LI1, DYNC1LI2, DYNC2H1, DYNC2LI1, DYNLL1, DYNLRB1, DYNLRB2, DYNLT1, DYNLT3, ECHDC1, ECM2, ECPAS, EEA1, EEF1A1, EEF1B2, EEF1D, EEF1E1, EEF1G, EEF2, EFEMP1, EFHC1, EFHC2, EFHD1, EFHD2, EFNA1, EFR3A, EGF, EHD1, EHD2, EHD4, EIF1, EIF2S3, EIF3A, EIF3B, EIF3D, EIF3E, EIF3F, EIF3G, EIF3I, EIF3K, EIF3L, EIF3M, EIF4A1, EIF4A2, EIF4A3, EIF4B, EIF4E, EIF4G1, EIF4H, EIF5A, ELANE, ELMO1, ELMOD3, ELOB, EMB, EML2, ENAH, ENG, ENGASE, ENO1, ENOPH1, ENPEP, ENPP1, ENPP2, ENPP3, ENPP4, ENSA, ENTPD2, ENTPD3, ENTPD6, EPB41L2, EPB41L4A, EPB41L4B, EPCAM, EPHA7, EPHB4, EPHX1, EPHX2, EPN1, EPN3, EPPK1, EPRS1, EPS15, EPS8, EPS8L1, EPS8L2, ERAP1, ERAP2, ERH, ERICH3, ERICH5, ERLEC1, ERP44, ESD, ETF1, EVPL, EWSR1, EXOC8, EZR, F11R, F2, F3, F5, FABP3, FABP5, FAM120A, FAM177A1, FAM20B, FAM20C, FAM234A, FAM3A, FAM3B, FAM3C, FAM91A1, FARSA, FASN, FAT4, FBLIM1, FBLN7, FBXL20, FBXO6, FCER1G, FCSK, FDPS, FERMT2, FERMT3, FGA, FGB, FGD4, FGF7, FGG, FGL2, FGR, FH, FHL1, FKBP1A, FKBP3, FKBP4, FLNA, FLNB, FLOT1, FLOT2, FN1, FN3KRP, FNBP1L, FNDC1, FOLR1, FOLR2, FREM1, FRK, FRMD6, FRYL, FSCN1, FSD1L, FSTL4, FTL, FUCA1, FUCA2, FURIN, FUS, G6PD, GALC, GALK1, GALK2, GALM, GALNT1, GALNT10, GALNT11, GALNT12, GALNT2, GALNT3, GALNT4, GALNT6, GALNT7, GAN, GANAB, GAPDH, GART, GAS6, GBA1, GBE1, GC, GCA, GCC2, GCLC, GCN1, GCNT1, GCNT3, GCNT4, GDI1, GDI2, GDPD2, GDPD5, GFPT1, GFUS, GGT1, GGT7, GIPC1, GIPC2, GK5, GLA, GLB1L, GLCE, GLG1, GLIPR2, GLO1, GLOD4, GLRX3, GLT8D1, GLTP, GM2A, GMDS, GMFB, GMFG, GMPPA, GMPPB, GNA11, GNA13, GNA14, GNA15, GNAI1, GNAI2, GNAI3, GNAQ, GNAS, GNB1, GNB2, GNB4, GNE, GNG10, GNG12, GNG2, GNG5, GNG7, GNL1, GNLY, GNPDA1, GNPNAT1, GNPTG, GOLGA7, GOLM1, GOLPH3, GOLPH3L, GOT1, GOT2, GPD1L, GPHN, GPI, GPLD1, GPM6A, GPM6B, GPRC5A, GPRC5B, GPRC5C, GPS1, GPX1, GPX2, GPX4, GRB10, GRB2, GRB7, GRK5, GRN, GRTP1, GRXCR2, GSK3B, GSN, GSR, GSS, GSTA1, GSTA3, GSTM3, GSTO1, GTPBP1, GUCD1, GUCY1A1, GUCY1B1, GYG1, GYS1, H1-10, H1-2, H2AC12, H2AC20, H2BC6, H3C1, H3C11, H3C15, H6PD, HAL, HBB, HDAC6, HEBP1, HEG1, HERC4, HEXA, HEXB, HGS, HINT1, HIP1R, HK3, HMGA1, HMGB1, HMGB2, HNRNPA1, HNRNPA2B1, HNRNPA3, HNRNPC, HNRNPD, HNRNPF, HNRNPH1, HNRNPK, HNRNPL, HNRNPR, HNRNPU, HNRNPUL2, HOMER1, HOMER3, HPCAL1, HPCAL4, HPGD, HPN, HPRT1, HPX, HRAS, HRG, HS3ST1, HS6ST1, HSBP1, HSD11B2, HSD17B11, HSH2D, HSP90AA1, HSP90AB1, HSP90B1, HSPA13, HSPA1A, HSPA2, HSPA4, HSPA5, HSPA6, HSPA8, HSPB1, HSPB6, HSPH1, HTRA1, HUWE1, HYAL2, HYCC1, HYOU1, IAH1, IARS1, ICAM1, ICAM3, ICOSLG, IDH1, IDH2, IDS, IDUA, IFI30, IFNE, IFT122, IFT140, IFT172, IFT20, IFT22, IFT27, IFT38, IFT46, IFT56, IFT57, IFT74, IFT80, IFT81, IFT88, IGFBP2, IGFBP3, IGFBP6, IGFBP7, IGSF8, IKBKB, IL10RB, IL13RA1, IL17C, IL18R1, IL1R1, IL1RAP, IL1RN, IL36R, IL6, ILF2, IMPA1, INHBA, INHBB, INPP5A, INPPL1, IPO4, IPO5, IPO7, IQGAP1, IQGAP2, IRF6, ISG15, ISOC1, IST1, ISYNA1, ITCH, ITFG1, ITGA1, ITGAM, ITGB1, ITGB1BP1, ITGB2, ITIH5, ITM2B, ITPA, JCHAIN, JPT2, JUP, KATNAL2, KCMF1, KCNK1, KCNK6, KCNMA1, KCTD12, KDELR2, KHNYN, KHSRP, KIAA0513, KIAA1549, KIAA1549L, KIF13B, KIF3A, KIF5B, KIF5C, KLC1, KLC4, KLRB1, KNG1, KPNA3, KPNA4, KPNA6, KPNB1, KRAS, KRIT1, KRT1, KRT14, KRT15, KRT18, KRT19, KRT31, KRT32, KRT33B, KRT34, KRT35, KRT36, KRT37, KRT7, KRT8, KRT81, KRT82, KRT83, KRT85, KRT86, KSR1, LAMA3, LAMA5, LAMB2, LAMB3, LAMC1, LAMC2, LAMP1, LAMP2, LAMTOR1, LAMTOR3, LAMTOR5, LANCL1, LANCL2, LAP3, LARGE1, LARGE2, LARS1, LASP1, LCAT, LCN15, LCN2, LCP1, LDHA, LDHB, LDLRAD1, LFNG, LGALS1, LGALS3, LGALS3BP, LGI3, LIMA1, LIN7C, LIPA, LIPG, LLGL2, LMAN1, LMAN2, LMAN2L, LMLN, LMTK2, LNPEP, LPAR3, LPCAT2, LPL, LPP, LRBA, LRG1, LRP6, LRRC15, LRRC57, LRRC73, LSR, LST1, LTA4H, LTB4R, LTBP3, LTF, LY6D, LY6G6C, LY96, LYN, LYNX1, LYPLA1, LYPLA2, LYPLAL1, LYZ, LZTFL1, M6PR, MAB21L4, MACC1, MAGI1, MAGI3, MAL2, MAMDC4, MAN1A1, MAN1A2, MAN2A1, MAN2A2, MAN2B1, MANBA, MAP2K1, MAP3K2, MAP4, MAPK1, MAPK1IP1L, MAPK3, MAPK8, MARCKS, MARCKSL1, MARS1, MARVELD3, MAT2A, MAT2B, MBTPS1, MCAM, MCTS1, MDH1, MDH2, MDK, MDN1, MED12L, MEGF8, MELTF, MET, METTL9, MFAP4, MFGE8, MFSD6, MGAT1, MGAT2, MGAT4B, MGAT5, MGLL, MGRN1, MGST1, MICAL2, MICALL2, MIF, MINDY1, MINDY2, MINPP1, MISP3, MLEC, MLF1, MME, MMP2, MMP26, MMP8, MMP9, MOB1A, MON2, MPDZ, MPO, MPST, MRI1, MROH1, MS4A8, MSN, MSRA, MTHFD1, MTM1, MTPN, MTURN, MUC1, MUC13, MUC16, MUC4, MUC5AC, MUC5B, MUC6, MVB12A, MVB12B, MVP, MX1, MXRA8, MYADM, MYCBP, MYH10, MYH14, MYH9, MYL1, MYL6, MYLK, MYO1B, MYO1C, MYO1D, MYO1E, MYO1F, MYO5A, MYO5B, MYO5C, MYO6, MYOF, MYRIP, NAALAD2, NAGK, NAGLU, NANS, NAP1L1, NAP1L4, NAPA, NAPEPLD, NAPG, NAPRT, NARS1, NAXD, NAXE, NBEA, NCALD, NCCRP1, NCF2, NCK2, NCKAP1, NCKAP1L, NCS1, NCSTN, NDFIP1, NDRG4, NDST1, NDST2, NEBL, NECTIN2, NEDD4L, NEDD8, NEK7, NEO1, NEU1, NF1, NF2, NGLY1, NHERF1, NHERF2, NHLRC3, NIBAN1, NIBAN2, NIF3L1, NIT2, NME1, NME2, NME9, NONO, NOS3, NOTUM, NPC1, NPDC1, NPEPPS, NPLOC4, NPNT, NPR2, NPR3, NPTN, NQO2, NRAS, NRP2, NSF, NSFL1C, NT5C2, NT5E, NTN4, NUCB1, NUCB2, NUCLEOLIN, NUDC, NUDT18, NUDT2, NUDT3, NUDT5, NUDT9, NUP205, NUTF2, NXN, OAF, OAS1, OAS2, OAS3, OCLN, ODAD1, ODAD2, ODAD3, OLA1, OLFM4, OLFML2A, OLFML2B, OPLAH, OSBP, OSBPL10, OSBPL2, OSBPL3, OSBPL9, OSCP1, OSTF1, OTOA, OTUB1, OXCT1, OXSR1, OXTR, P2RX4, P4HB, PABPC1, PACRG, PACSIN2, PACSIN3, PADI2, PADI4, PAFAH1B1, PAFAH1B2, PAFAH1B3, PAICS, PAK2, PAK4, PALS1, PAM, PAPLN, PAPSS2, PARD6B, PARK7, PARP4, PARVA, PATJ, PBXIP1, PCBP1, PCBP2, PCMT1, PCSK5, PCTP, PDCD10, PDCD4, PDCD6, PDCD6IP, PDE6D, PDGFC, PDGFD, PDGFRL, PDIA3, PDIA6, PDLIM1, PDLIM5, PDXK, PDZD11, PEA15, PEBP1, PEBP4, PEF1, PELI1, PEPD, PFDN2, PFKL, PFKM, PFKP, PFN1, PFN2, PGAM1, PGAP6, PGD, PGK1, PGLS, PGLYRP1, PGM1, PGM2, PGM3, PGP, PGRMC1, PHACTR4, PHGDH, PHKB, PHYHD1, PI4KA, PIGR, PIP, PIP4K2A, PIP4K2C, PIP5K1B, PITPNA, PITPNB, PKDCC, PKHD1L1, PKM, PKN1, PKN2, PKP1, PLA1A, PLA2G2A, PLA2G2C, PLAT, PLAU, PLAUR, PLCB1, PLCB3, PLCB4, PLCD1, PLCG2, PLD3, PLEC, PLEK, PLEKHA7, PLEKHB2, PLEKHS1, PLG, PLIN3, PLIN4, PLLP, PLOD1, PLOD2, PLOD3, PLP2, PLPP1, PLS1, PLS3, PLSCR1, PLTP, PLXNB2, PLXND1, PMM2, PODN, PODXL, POFUT2, POFUT4, PON3, PPA1, PPBP, PPIA, PPIB, PPID, PPL, PPM1H, PPM1L, PPP1CA, PPP1CB, PPP1CC, PPP1R16A, PPP1R16B, PPP1R7, PPP2CB, PPP2R1A, PPP2R2A, PPP2R5D, PPP3CA, PPP3R1, PPP5C, PPT1, PRDX1, PRDX2, PRDX5, PRDX6, PRELP, PREP, PRKAA1, PRKAB1, PRKACA, PRKACB, PRKAG1, PRKAR1A, PRKAR2A, PRKCA, PRKCD, PRKCE, PRKCI, PRKCZ, PRKD1, PRMT1, PRMT5, PRNP, PROCR, PROM1, PROM2, PROS1, PROSER2, PRPS1, PRRT1B, PRSS23, PRSS8, PRTN3, PRXL2A, PSAP, PSCA, PSEN1, PSMA1, PSMA2, PSMA3, PSMA4, PSMA5, PSMA6, PSMA7, PSMB1, PSMB10, PSMB2, PSMB3, PSMB4, PSMB5, PSMB6, PSMB8, PSMB9, PSMC1, PSMC2, PSMC3, PSMC4, PSMC5, PSMC6, PSMD1, PSMD11, PSMD13, PSMD2, PSMD3, PSMD5, PSMD6, PSMD7, PSMD8, PSMD9, PSME1, PSME2, PSME4, PSPH, PTBP1, PTGES3, PTGFRN, PTGR1, PTK7, PTP4A1, PTP4A2, PTPA, PTPN13, PTPN14, PTPN21, PTPN23, PTPN6, PTPRC, PTPRG, PTPRJ, PTPRO, PTX3, PXDN, PXYLP1, PYCR3, PYGB, PYGL, QARS1, QDPR, QSOX1, QSOX2, RAB10, RAB11A, RAB11B, RAB11FIP1, RAB12, RAB13, RAB14, RAB18, RAB1A, RAB1B, RAB20, RAB21, RAB22A, RAB23, RAB25, RAB27A, RAB27B, RAB28, RAB2A, RAB32, RAB35, RAB36, RAB3A, RAB3B, RAB3D, RAB3GAP2, RAB4A, RAB4B, RAB5A, RAB5B, RAB5C, RAB6A, RAB7A, RAB8A, RAB8B, RAC1, RAC2, RACK1, RAI14, RALA, RALB, RALBP1, RAN, RANBP1, RAP1A, RAP1B, RAP1GDS1, RAP2A, RAP2C, RARS1, RASA1, RASAL1, RBBP4, RBM3, RBMX, RBP4, RCN2, RDX, RECK, REEP5, REPS2, RER1, RETN, RFFL, RGMB, RHBDL2, RHEB, RHOA, RHOB, RHOC, RHOD, RHOF, RHOG, RHOQ, RHPN2, RIGI, RILPL2, RIPOR1, RIPOR2, RNASE4, RNF128, RNF150, RNF186, RNH1, ROCK2, ROPN1L, RP1, RP2, RPE, RPGR, RPL10, RPL10A, RPL12, RPL13, RPL13A, RPL14, RPL15, RPL18, RPL18A, RPL19, RPL22, RPL23, RPL24, RPL26, RPL27, RPL27A, RPL28, RPL29, RPL3, RPL30, RPL31, RPL32, RPL34, RPL35, RPL35A, RPL36, RPL36A, RPL36AL, RPL37A, RPL38, RPL39, RPL4, RPL5, RPL6, RPL7, RPL7A, RPL8, RPL9, RPLP0, RPLP1, RPLP2, RPN2, RPS10, RPS11, RPS12, RPS13, RPS14, RPS15, RPS15A, RPS16, RPS17, RPS18, RPS19, RPS2, RPS20, RPS23, RPS24, RPS25, RPS26, RPS27, RPS27A, RPS27L, RPS28, RPS29, RPS3, RPS3A, RPS5, RPS6, RPS6KA1, RPS7, RPS8, RPS9, RPSA, RRAGA, RRAS, RRAS2, RSPH3, RSPH4A, RSPH9, RSPRY1, RSU1, RTCB, RTN3, RTN4, RTRAF, RUVBL1, RUVBL2, S100A1, S100A10, S100A11, S100A12, S100A13, S100A14, S100A16, S100A2, S100A6, S100A7, S100A8, S100A9, S100G, S100P, SAA1, SAMD12, SAR1B, SARS1, SART3, SBF1, SCAMP1, SCAMP2, SCAMP3, SCAMP4, SCARB1, SCARB2, SCGB1A1, SCIN, SCN2A, SCNN1A, SCNN1B, SCNN1G, SCPEP1, SCUBE2, SDCBP, SDCBP2, SDF4, SDK1, SEC13, SEC14L3, SEC31A, SELENOF, SELENOI, SELENOP, SELENOW, SEMA3B, SEMA3C, SEMA3G, SEMA4B, SEMA6C, SEPTIN11, SEPTIN2, SEPTIN7, SEPTIN9, SERBP1, SERINC2, SERINC3, SERINC5, SERPINA6, SERPINB1, SERPINB10, SERPINB11, SERPINB13, SERPINB5, SERPINB6, SERPINB9, SERPINC1, SERPIND1, SERPINE1, SERPINE2, SERPINF1, SERPINF2, SERPING1, SET, SFN, SFTPD, SH2D4A, SH3BGRL, SH3BGRL2, SH3BGRL3, SH3BP4, SH3GL1, SH3GL2, SH3KBP1, SHANK2, SHC1, SHISA4, SHMT1, SIDT1, SIL1, SIRPA, SKP1, SLC11A2, SLC15A1, SLC15A2, SLC16A1, SLC17A5, SLC18A2, SLC24A4, SLC25A6, SLC26A3, SLC29A4, SLC2A1, SLC2A3, SLC31A1, SLC34A2, SLC36A2, SLC37A2, SLC39A2, SLC39A8, SLC3A2, SLC44A1, SLC44A2, SLC44A3, SLC44A4, SLC46A2, SLC4A1, SLC5A1, SLC5A6, SLC6A14, SLC6A20, SLC8A3, SLCO1A2, SLIT2, SLK, SMAD1, SMAD3, SMAD5, SMIM22, SMIM5, SMPD1, SMPDL3B, SMS, SNAP23, SNAP29, SNAP91, SNED1, SNF8, SNRPD1, SNRPD3, SNTN, SNX18, SNX2, SNX3, SNX33, SNX5, SNX9, SOD1, SOD3, SORD, SORL1, SORT1, SOWAHC, SPA17, SPARC, SPAST, SPATA18, SPEF1, SPEF2, SPINK7, SPINT2, SPON1, SPON2, SPP1, SPPL2A, SPTAN1, SPTBN1, SRC, SRGAP2, SRI, SRM, SRP72, SRPRA, SRRT, SRSF7, SSH3, ST13, ST3GAL1, ST3GAL4, ST3GAL6, ST6GAL1, ST6GAL2, ST6GALNAC3, ST6GALNAC6, ST7, STAM, STAMBP, STAP2, STARD10, STARD5, STAT1, STAT3, STAT5B, STC1, STEAP4, STIP1, STK10, STK11, STK24, STK25, STK26, STK38L, STK39, STMN1, STMND1, STOM, STRAP, STX11, STX2, STX3, STX7, STXBP1, STXBP2, STXBP3, SUGT1, SULF2, SULT1E1, SUN2, SUOX, SURF4, SUSD2, SUSD3, SVOPL, SWAP70, SYNCRIP, SYNGR1, SYNGR2, SYPL1, SYT8, SYTL1, SYTL4, TACSTD2, TAGLN2, TAGLN3, TALDO1, TAOK1, TAP1, TARS1, TAX1BP3, TBC1D1, TBC1D10A, TBC1D10B, TBC1D4, TBCA, TBCD, TC2N, TCAF2, TCN1, TCN2, TCP1, TEAD3, TENM4, TEP1, TES, TF, TFG, TGFB2, TGM1, TGM2, TGM3, THNSL2, THOP1, THY1, TIMP1, TIMP3, TIPE1, TJP1, TJP2, TJP3, TKFC, TKT, TLL1, TLN1, TLNRD1, TLR1, TLR2, TM4SF1, TM7SF3, TM9SF2, TMBIM1, TMC4, TMC5, TMED10, TMED7, TMED9, TMEM132A, TMEM134, TMEM138, TMEM184A, TMEM231, TMEM238, TMEM59, TMEM63A, TMEM67, TMOD3, TMPRSS2, TMPRSS6, TMSB4X, TMT1A, TNFAIP8, TNFRSF6B, TNFSF10, TNPO1, TOLLIP, TOM1, TOM1L1, TOM1L2, TOR1A, TOR1AIP1, TOR1AIP2, TOR1B, TOR4A, TPI1, TPM1, TPM3, TPM4, TPMT, TPP1, TPPP, TPPP3, TPRN, TPST2, TRAF7, TRIM25, TRIP6, TRPV5, TRPV6, TSG101, TSLIG3A, TSN, TSNAX, TSPAN1, TSPAN14, TSPAN18, TSPAN2, TSPAN6, TSPAN7, TSPAN8, TSPAN9, TSPO, TTC21A, TTC21B, TTC38, TTC7A, TTC7B, TTLL12, TTYH3, TUBA1A, TUBA4A, TUBB, TUBB3, TUBB4B, TUBB6, TWF1, TWF2, TXN, TXNDC17, TXNDC5, TXNIP, TXNRD1, TYMP, TYROBP, U2AF1, U2AF2, UAP1L1, UBA1, UBE2D2, UBE2K, UBE2L3, UBE2M, UBE2V2, UBL3, UBR4, UBTD1, UBTD2, UBXN6, UEVLD, UFC1, UGGT1, UGP2, ULK3, UNC45A, UNC5CL, UPK1B, UPK3B, UPP1, UROD, USO1, USP14, USP5, USP6NL, USP7, USP9X, UXS1, VAMP3, VAMP8, VAPA, VAPB, VARS1, VASP, VAT1, VCAN, VCL, VCP, VIL1, VILL, VIM, VMO1, VNN1, VNN2, VPS13C, VPS25, VPS26A, VPS28, VPS29, VPS35, VPS36, VPS37B, VPS37C, VPS37D, VPS4A, VPS4B, VPS9D1, VSIG8, VTA1, VTCN1, VTN, VWA1, VWA2, VWF, WARS1, WASF3, WASL, WBP2, WDR1, WDR11, WDR35, WDR37, WDR44, WDR54, WFDC2, WWP1, WWP2, XPNPEP1, XPO1, XYLT2, YBX1, YES1, YKT6, YWHAB, YWHAE, YWHAG, YWHAH, YWHAQ, YWHAZ, ZDHHC1, ZDHHC14, ZDHHC9, ZFAND2B, ZFYVE19, ZMYND10, ZNF185, ZNF398, ZYX

Column: 41598_2022_19958_MOESM3_ESM.xlsx-1_All_proteins_non_imputed-Unnamed_42
Caption: in uEVs. After filtering, 960 unique proteins were used for statistical analysis (Supplementary data **S3**)  Supplementary Information 3
Genes (144): AARSD1, ACOT2, ACP3, ADGRF1, ADGRG2, ADSS2, AGO1, AGO2, ANKRD26, ANPEP, ATP5F1A, BPNT2, BSG, C1QTNF12, C3, C4A, CCN2, CD46, CDK16, CEACAM1, CFAP45, CFAP52, CFAP53, CIBAR2, CLCA4, CLTRN, COPG1, CPTP, CRACD, CRACDL, CSNK1E, CSTB, CTSG, CYB5A, CYRIB, DARS1, DDX3Y, DNAAF5, DOP1A, DOP1B, ECPAS, EIF3C, EIF4G1, ELOB, ENTPD2, EPRS1, EWSR1, FAHD2A, FAM234A, FCN1, FCSK, FOLH1, GCN1, GCNT2, GFUS, GLIS2, GNAS, GUCY1A1, GUCY1B1, HBA1, HMGB1, HNRNPK, HP, HPRT1, HSP90AA1, HSPA1L, IARS1, IFITM3, IFT22, IGFBP3, IGFBP6, IGFBP7, IL6, IPO5, ITGB1, JCHAIN, KRT33A, LARS1, LGALS1, LGALS3, LGALS9C, LTB4R2, LTF, LUC7L2, LYPD2, MIF, MINDY1, MINDY2, MSLN, MX1, MYOF, NAPRT, NARS1, NIBAN1, NIBAN2, NOS1AP, PKM, PLA2G10, PLPP1, PNP, PPP2CA, PRXL2A, PXYLP1, PYCR3, RAET1G, RARRES1, RARS1, RASA4, RIPOR1, RIPOR2, RPL17, RPS17, RSPH4A, S100A6, SELENOP, SELENOW, SERPINB4, SERPINE1, SERPINF1, SIRPA, SIRPB1, SLC28A3, SLC2A1, SLC5A1, SLPI, SNX33, SRSF7, STK26, SULT1A1, TARS1, TCAF2, TENM4, TIMP1, TIMP3, TKFC, TLNRD1, TMSB4X, TNFSF10, TUBA1B, TUBB2B, TUBB4B, UGGT1, VARS1, WARS1

Column: 41598_2022_19958_MOESM3_ESM.xlsx-2_All_quantified_proteins-Synonyms
Caption: in uEVs. After filtering, 960 unique proteins were used for statistical analysis (Supplementary data **S3**)  Supplementary Information 3
Genes (52): ACOT2, ADGRG2, ANPEP, C1QTNF12, C3, CCN2, CD46, CEACAM1, COPG1, CRACD, DOP1B, ENTPD2, EPRS1, GCNT2, GNAS, HBA1, HNRNPK, HPRT1, HSP90AA1, IFITM3, IGFBP6, JCHAIN, LGALS3, LGALS9C, MIF, MSLN, MYOF, NIBAN2, PKM, PLA2G10, PLPP1, PPP2CA, PRXL2A, RARRES1, RARS1, RIPOR1, RPL17, S100A6, SELENOP, SERPINB4, SERPINF1, SLC2A1, STK26, TARS1, TIMP1, TIMP3, TKFC, TMSB4X, TUBA1B, TUBB2B, TUBB4B, WARS1

Column: 41598_2022_19958_MOESM3_ESM.xlsx-2_All_quantified_proteins-Hsa_Gene_symbol
Caption: in uEVs. After filtering, 960 unique proteins were used for statistical analysis (Supplementary data **S3**)  Supplementary Information 3
Genes (936): A2M, A4GALT, ABCG2, ABHD14A, ABHD14B, ABI1, ABRACL, ACE, ACO1, ACOT1, ACP5, ACTB, ACTC1, ACTG1, ACTN1, ACTN4, ACTR2, ACTR3, ACY1, ADA, ADAM10, ADAM15, ADAM9, ADGRG2, ADH5, ADK, AEBP1, AHCY, AHCYL1, AHNAK, AHSG, AIDA, AK1, AKR1A1, AKR1B1, ALB, ALDH1A1, ALDH1L1, ALDH3B1, ALDH9A1, ALDOA, ALPL, ANO6, ANPEP, ANXA1, ANXA11, ANXA13, ANXA2, ANXA3, ANXA4, ANXA5, ANXA6, ANXA7, ANXA8, AP1G1, AP2A2, AP2B1, APOA1, APOA2, APOA4, APOC2, APPL2, APRT, AQP1, ARF1, ARF4, ARF6, ARHGAP18, ARHGAP27, ARHGDIA, ARHGEF15, ARL13B, ARL15, ARL3, ARPC1A, ARPC1B, ARPC2, ARPC3, ARPC4, ARRDC1, ASAH1, ATIC, ATOX1, ATP13A3, ATP1A1, ATP1B1, ATP6AP1, ATP6AP2, ATP6V0A1, ATP6V0A4, ATP6V0D1, ATP6V1A, ATP6V1B2, ATP6V1C2, ATP6V1D, ATP6V1E1, ATP6V1F, ATP6V1G1, ATP6V1H, ATP8A1, ATP9A, B2M, B3GALNT1, B3GAT3, B3GNT2, B3GNT6, B3GNT7, B3GNT8, B4GALNT2, B4GALT1, B4GALT3, B4GALT4, B4GALT5, BAIAP2, BAIAP2L1, BANF1, BASP1, BCAS1, BLVRB, BMP1, BROX, BSPRY, BTD, C16orf89, C1GALT1C1, C1QTNF12, C1R, C1S, C3, C4BPA, C6orf132, CA11, CAB39, CALM1, CALR, CAND1, CANT1, CAP1, CAPN1, CAPN5, CAPN7, CAPNS1, CAPS, CAPZA1, CAPZB, CASP6, CAT, CCL28, CCM2, CCN2, CCT2, CCT3, CCT4, CCT5, CCT6A, CCT7, CCT8, CD109, CD200, CD2AP, CD46, CD55, CD63, CD81, CD9, CDC42, CDC50A, CDH1, CDKL3, CEACAM1, CELSR1, CES1, CFB, CFI, CFL1, CHGA, CHMP1A, CHMP2A, CHMP2B, CHMP3, CHMP4B, CHMP5, CHST14, CKB, CLDN23, CLDN3, CLDN8, CLIC1, CLIC4, CLIC6, CLTA, CLTC, CLU, CMPK1, CNDP2, CNN3, CNP, COBL, COL4A5, COPA, COPB2, COPG1, CORO1B, COTL1, CP, CPD, CPN1, CPNE1, CPNE2, CPNE3, CRACD, CRB3, CRIP1, CRIP2, CRK, CRKL, CSE1L, CSNK1G3, CSNK2A1, CSNK2B, CSRP1, CSRP2, CSTB, CTSA, CTSH, CTTN, CUTA, CYBRD1, CYFIP1, CYSRT1, DAG1, DBI, DCHS1, DDAH2, DDT, DDX39B, DEFB1, DGKA, DIP2B, DIPK2A, DMBT1, DNAJA1, DNAJA2, DNAJB6, DNAJC5, DOCK9, DOP1B, DPP4, DPYSL2, DPYSL3, DPYSL5, DSTN, DYNC1H1, DYNC1I2, DYNC1LI1, DYNC1LI2, DYNC2H1, DYNLL1, ECM2, EEA1, EEF1A1, EEF1G, EEF2, EFNA1, EFR3A, EHD1, EHD4, EIF4A2, EIF5A, EMB, ENG, ENO1, ENPEP, ENPP1, ENPP2, ENPP3, ENTPD2, ENTPD6, EPCAM, EPRS1, EPS8, EPS8L1, EPS8L2, ERP44, ESD, EVPL, EZR, F3, F5, FAM20C, FAM3A, FASN, FBLN7, FDPS, FERMT2, FGA, FGB, FGFBP1, FGG, FGL2, FLNA, FLNB, FLOT1, FLOT2, FN1, FOLR1, FOLR2, FREM1, FRK, FSTL4, FURIN, G6PD, GALK1, GALNT10, GALNT11, GALNT2, GALNT4, GALNT7, GANAB, GAPDH, GAS6, GC, GCLC, GCNT1, GCNT2, GCNT3, GDI1, GDI2, GFPT1, GGT1, GGTA1, GIPC1, GLG1, GLIPR2, GLO1, GLOD4, GLT8D1, GLTP, GM2A, GNA11, GNA13, GNAI1, GNAI2, GNAI3, GNAQ, GNAS, GNB1, GNB2, GNB4, GNG10, GNG12, GNG5, GNG7, GNPTG, GOLPH3, GPD1L, GPI, GPLD1, GPM6A, GPRC5A, GPRC5B, GPRC5C, GPX1, GPX4, GRB2, GRB7, GRK5, GRN, GSN, GSR, GSTA4, GSTM1, GSTM3, GSTP1, GSTT2, HBA1, HBB, HEXB, HINT1, HLA-DMA, HLA-DMB, HNRNPH1, HNRNPK, HNRNPU, HPN, HPRT1, HRAS, HS3ST1, HS6ST1, HSD11B2, HSP90AA1, HSP90AB1, HSP90B1, HSPA13, HSPA1A, HSPA2, HSPA4, HSPA5, HSPA8, HSPB1, HSPB6, HSPH1, HTRA1, HYOU1, IDH1, IFI30, IFITM3, IGFBP6, IGSF8, IL1R1, IL4I1, INHBA, INHBB, IQGAP1, IQGAP2, ISOC1, IST1, ITCH, ITFG1, ITGB1BP1, ITM2B, JCHAIN, JUP, KATNAL2, KCTD12, KIAA1549, KIF5B, KLC4, KPNB1, KRAS, KRIT1, KRT19, KRT8, LAMA3, LAMP1, LAMP2, LAP3, LASP1, LCN2, LCP1, LDHA, LDHB, LGALS3, LGALS3BP, LGALS9, LGI3, LIN7C, LIPA, LIPG, LMAN2, LMTK2, LPAR3, LRG1, LRRC57, LTA4H, LY6G6C, LY6H, LY9, LYN, LZTFL1, MAL2, MAN1A1, MAN1A2, MAN1B1, MAN2A1, MAN2A2, MAN2B1, MANBA, MAPK1, MARCKS, MARCKSL1, MBTPS1, MDH1, MFGE8, MGAT1, MGAT2, MIF, MINPP1, MME, MMP26, MOB1A, MPDZ, MSLN, MSN, MTHFD1, MUC1, MUC16, MUC4, MUC5B, MUC6, MVB12A, MVB12B, MVP, MYH10, MYH14, MYH9, MYL6, MYL9, MYO1B, MYO1C, MYO1D, MYO1E, MYO5A, MYO6, MYOF, NAALAD2, NAGK, NANS, NAP1L1, NAPA, NAPG, NAXE, NCKAP1, NECTIN2, NEU1, NF2, NHERF1, NHERF2, NIBAN2, NME1, NME2, NOTUM, NPNT, NQO2, NRAS, NSF, NT5E, NTN4, NUCB1, NUDT2, OAS1, OLFM4, OLFML2A, OLFML2B, OSCP1, OSTF1, OTOA, OTUB1, OXSR1, P4HB, PACSIN2, PACSIN3, PADI2, PAFAH1B1, PAFAH1B2, PAFAH1B3, PAICS, PAK2, PALS1, PAM, PAPLN, PARD6B, PARK7, PATJ, PCBP1, PCBP2, PCSK5, PDCD10, PDCD6, PDCD6IP, PDE6D, PDGFRL, PDIA3, PDLIM1, PDXK, PEBP1, PEBP4, PEF1, PFKL, PFKP, PFN1, PFN2, PGAM1, PGD, PGK1, PGLS, PGM1, PGM2, PGRMC1, PHGDH, PI4KA, PIGR, PKDCC, PKM, PLA1A, PLA2G2A, PLA2G2C, PLCB1, PLCB3, PLCD1, PLEKHB2, PLG, PLOD1, PLOD2, PLOD3, PLP2, PLPP1, PLS1, PLS3, PLTP, PMM2, PNP, PODN, POFUT2, PON3, PPA1, PPIA, PPIB, PPID, PPL, PPP1CA, PPP1CB, PPP1R16B, PPP2R1A, PPP2R2A, PPP3CA, PRDX1, PRDX2, PRDX5, PRDX6, PRELP, PRKACA, PRKAG1, PRKAR2A, PRKCD, PRNP, PROCR, PROM1, PROM2, PROS1, PRSS23, PRSS8, PRXL2A, PSAP, PSCA, PSMA2, PSMA4, PSMA5, PSMA6, PSMA7, PSMB1, PSMB3, PSMC1, PSMC2, PSMC3, PSMC4, PSMC5, PSMD2, PSME1, PSME2, PTGER2, PTGES3, PTGR1, PTPN14, PTPRJ, PXDN, PYGL, QSOX1, QSOX2, RAB10, RAB11B, RAB14, RAB18, RAB1A, RAB21, RAB23, RAB25, RAB27B, RAB2A, RAB35, RAB3B, RAB3D, RAB5B, RAB5C, RAB6A, RAB7A, RAB8A, RAB8B, RAC1, RACK1, RALA, RALB, RAN, RAP1A, RAP1B, RAP2C, RARRES1, RARS1, RBP4, RDX, RFFL, RHOA, RHOC, RHOG, RIPOR1, RP2, RPGR, RPL10, RPL10A, RPL11, RPL14, RPL15, RPL17, RPL18, RPL18A, RPL19, RPL21, RPL23, RPL23A, RPL26, RPL27, RPL27A, RPL3, RPL30, RPL32, RPL35, RPL4, RPL6, RPL7, RPL7A, RPL8, RPLP0, RPLP1, RPS11, RPS13, RPS16, RPS18, RPS2, RPS25, RPS26, RPS27A, RPS3, RPS3A, RPS4X, RPS5, RPS6, RPS7, RPS8, RPS9, RRAS, RRAS2, RUVBL1, RUVBL2, S100A10, S100A11, S100A13, S100A14, S100A16, S100A2, S100A6, S100G, SCAMP2, SCGB1A1, SCNN1A, SCNN1G, SCPEP1, SDCBP, SDCBP2, SDF4, SELENBP1, SELENOP, SEMA3G, SEMA4B, SEPTIN2, SEPTIN7, SEPTIN9, SERINC2, SERPINA1, SERPINA6, SERPINB1, SERPINB11, SERPINB4, SERPINB6, SERPINB9, SERPINC1, SERPINF1, SERPING1, SH3GL1, SHANK2, SHMT1, SIDT1, SKP1, SLC11A2, SLC15A1, SLC16A1, SLC18A2, SLC28A3, SLC2A1, SLC2A3, SLC34A2, SLC36A2, SLC37A2, SLC39A2, SLC44A2, SLC44A4, SLC6A14, SLCO1A2, SLIT2, SLK, SMIM22, SMPD1, SMPDL3B, SMS, SNAP23, SNX18, SNX2, SNX5, SOD1, SOD3, SORL1, SPINK7, SPON2, SPTAN1, SPTBN1, SRC, SRI, SRPRA, ST13, ST3GAL1, ST3GAL6, ST6GAL1, ST6GAL2, STAMBP, STAT1, STC1, STK24, STK25, STK26, STMND1, STOM, STX11, STX3, STX7, STXBP2, SYPL1, SYTL1, SYTL4, TACSTD2, TAGLN2, TARS1, TBC1D10A, TC2N, TCN2, TCP1, TES, TGFB2, TGM2, THOP1, THY1, TIMP1, TIMP3, TKFC, TKT, TLR2, TMBIM1, TMEM132A, TMPRSS2, TMSB4X, TOLLIP, TOM1, TOM1L1, TOM1L2, TOR1A, TPI1, TPM1, TPM3, TPMT, TPP1, TPPP3, TPRN, TRAF7, TRPV6, TSG101, TSPAN1, TSPAN14, TSPAN6, TSPAN8, TTC38, TTC7A, TTC7B, TTYH3, TUBA1A, TUBA1B, TUBB, TUBB2B, TUBB4B, TWF1, TXN, TXNDC17, UBA1, UBE2D2, UBE2N, UBE2V2, UEVLD, UGP2, UNC5CL, UPK3BL1, USP6NL, UXS1, VAMP8, VASP, VAT1, VCAN, VCL, VCP, VILL, VMO1, VNN1, VNN2, VPS25, VPS28, VPS35, VPS37B, VPS37C, VPS4A, VPS4B, VTA1, VTCN1, VTN, VWF, WARS1, WBP2, WDR1, WDR54, WFDC2, XPNPEP1, XPO1, YES1, YKT6, YWHAB, YWHAE, YWHAG, YWHAH, YWHAQ, YWHAZ, ZNF185

Column: 41598_2022_19958_MOESM3_ESM.xlsx-3_DA_proteins-Synonyms
Caption: in uEVs. After filtering, 960 unique proteins were used for statistical analysis (Supplementary data **S3**)  Supplementary Information 3
Genes (5): ADGRG2, EPRS1, PLPP1, SLC2A1, TIMP1

Column: 41598_2022_19958_MOESM3_ESM.xlsx-3_DA_proteins-Hsa_Gene_symbol
Caption: in uEVs. After filtering, 960 unique proteins were used for statistical analysis (Supplementary data **S3**)  Supplementary Information 3
Genes (53): ADGRG2, ALB, ALPL, AQP1, ATP13A3, ATP6V1C2, ATP6V1D, C16orf89, CD200, CD55, CPN1, CPNE2, DBI, DCHS1, DIPK2A, EIF4A2, ENPP2, EPRS1, FGFBP1, FREM1, GALNT4, GGTA1, GM2A, GRK5, HNRNPH1, IQGAP2, LY6G6C, MAN2A1, MME, OSTF1, P4HB, PDCD6, PLPP1, PODN, PPP1R16B, PRSS23, PSCA, PTPN14, RBP4, SCNN1G, SERPINA1, SERPINA6, SERPING1, SLC15A1, SLC2A1, SLC36A2, SORL1, SPTBN1, TIMP1, TRAF7, TRPV6, TSPAN14, VCAN

Column: 41598_2022_19958_MOESM3_ESM.xlsx-12_FA_membership-Eca_Gene_symbol
Caption: in uEVs. After filtering, 960 unique proteins were used for statistical analysis (Supplementary data **S3**)  Supplementary Information 3
Genes (43): ADGRG2, ALB, ALPL, AQP1, ATP6V1C2, ATP6V1D, CD200, CD55, CPN1, CPNE2, DBI, DCHS1, DIPK2A, EIF4A2, ENPP2, EPRS1, GALNT4, GM2A, IQGAP2, MAN2A1, MME, OSTF1, P4HB, PDCD6, PLPP1, PPP1R16B, PRSS23, PSCA, PTPN14, RBP4, SCNN1G, SERPINA6, SERPING1, SLC15A1, SLC2A1, SLC36A2, SORL1, SPTBN1, TIMP1, TRAF7, TRPV6, TSPAN14, VCAN

Column: 41598_2022_19958_MOESM3_ESM.xlsx-12_FA_membership-Hsa_symbol
Caption: in uEVs. After filtering, 960 unique proteins were used for statistical analysis (Supplementary data **S3**)  Supplementary Information 3
Genes (45): ADGRG2, ALB, ALPL, AQP1, ATP6V1C2, ATP6V1D, C16orf89, CD200, CD55, CPN1, CPNE2, DBI, DCHS1, DIPK2A, EIF4A2, ENPP2, EPRS1, FGFBP1, GALNT4, GM2A, IQGAP2, MAN2A1, MME, OSTF1, P4HB, PDCD6, PLPP1, PPP1R16B, PRSS23, PSCA, PTPN14, RBP4, SCNN1G, SERPINA6, SERPING1, SLC15A1, SLC2A1, SLC36A2, SORL1, SPTBN1, TIMP1, TRAF7, TRPV6, TSPAN14, VCAN
